Paper: PMC6856156
Source: Rummagene, which extracts columns of genes from supplementary tables. Genes are given as human symbols even where the study used another organism, and not in the table's order.

Column: 41598_2019_52489_MOESM1_ESM.docx-1-Gene_nearby
Caption: maternal smoking exposure, and SEP with relatively small Cohen effect sizes (<0.13) (Supplemental Table **S1**)  Dataset 1
Genes (23): SLC2A2 DLG5 CD276 ATP8B1 ST3GAL4 CDH6 FUT2 DYNLRB2 CEPT1 ABCB11 ZNF827 EXOC3L4 NEDD4L RORA MLIP ABO GGT1 PPP1R3B MLXIPL CPN1 TRIB1 MICAL3 ITGA1
